Gene lists read by software from the paper's tables and supplementary files (Rummagene). Names were converted to human gene symbols, whatever the organism studied; row order is not kept.

Genes (30): ETV3, EFNA1, PMF1-BGLAP, KRTCAP2, CDC42EP4, HRNR, GPR142, FN3K, RBM8A, PIP5K1A, ASPSCR1, MRPS21, CBX2, ENPP7, SNAPIN, PSMD4, PDE4DIP, CDK3, CDC42SE1, ENTREP3, BAIAP2, INTS3, LMNA, S100A10, MTMR11, FN3KRP, NBPF11, H2BC18, MINDY1, PSMB4
Column: 13046_2025_3414_MOESM13_ESM.pdf-0-Associated

Genes (37): DOHH, EFNA2, ZNF557, RNF126, C3, RPL38, DOCK6, ABHD17A, SAP30BP, CIRBP, LRG1, NFIC, TBC1D16, EEF2, LMNB2, KANK3, GADD45B, ZNF627, SHD, INSR, SUMO2, ACSBG2, ZNF563, QTRT1, PTBP1, SEPTIN9, MLLT1, UBXN6, ANGPTL4, UHRF1, PCYT2, SH2D3A, SPHK1, MIF4GD, WDR45B, MAP2K2, YJU2B
Column: 13046_2025_3414_MOESM13_ESM.pdf-1-LINC02092

Genes (81): SERPINE2, COLGALT2, FGFBP1, ITGB5, DYRK3, KCNB1, BAIAP2, ANPEP, ABTB2, SLC15A4, SPIN4, DENND3, PTPRF, PARP9, TEKT4, NCOA3, PHLDA2, TMEM106B, RAB8B, TMEM45A, FAM217B, SCP2, EIF5, SCARB2, CDC42EP4, MLKL, TPM1, GAS6, TSPAN8, RNF114, ANGPTL4, C1S, POC1B, FLVCR2, ANKFY1, ZFHX4, CSF1, LGALSL, ACYP2, SP100, PAQR7, PPIF, JAK2, CREB5, AKIRIN2, GULP1, ATP2A2, DDX60L, TPCN1, MREG, EFR3A, NR2F2, TUBB2A, APOL3, BMF, STK40, PRKCE, CDC42SE1, EEIG1, COMMD10, DDIT4, NOG, SPHK1, CASP7, FZD5, KLF4, CEMIP2, CKAP4, LRATD1, EIF4EBP2, PTPN1, FN1, PLXNA1, SRPX2, MAP3K13, SETBP1, DESI1, SIPA1L3, SORCS2, HERPUD1, PHLDB2
Column: 13046_2025_3414_MOESM15_ESM.xlsx-S1-Gene_Name; 13046_2025_3414_MOESM15_ESM.xlsx-S2-Gene_Name

Genes (195): EIF5, RCC1, SLC47A1, RPUSD2, MIF4GD, DIO1, EIF1, VAC14, AGFG2, ABHD11, PER1, PALM3, FCGR3A, RECQL4, DOCK6, ARF5, OAS1, TSC22D1, MYO1C, ACBD4, SAP30BP, ZBED8, PIP5K1A, DDX19A, ZBTB9, OXT, NR1H2, STK40, EPHA1, LRRC56, GLI1, ANKRD1, IL17RE, ARPC3, AGMAT, WEE1, HPD, RBFOX2, QSER1, DNAJA2, GADD45B, DSP, MSI2, SYT17, ARID1B, TRIO, PLXNB1, H6PD, CRIM1, EEF2, EFNA1, PREX1, TUBGCP6, CPT1A, N4BP2, CLN8, NAPB, ZNF563, GPR160, ASPSCR1, LRG1, PGAP2, PCYT2, PLEKHG6, RCL1, CCT4, MAP2K2, EMC7, PHACTR4, KIF11, CAPZA1, PAQR7, KCNB1, GSK3A, CLEC19A, PSMA4, PMM1, ETFB, PSMC3IP, NDUFS5, MED25, DOCK5, PACSIN2, MTMR11, ORMDL3, ACSL5, PIPOX, MRPL16, COLGALT2, ST6GALNAC4, ARMC9, SLC3A2, RCOR3, ZNF598, HERPUD1, PMF1-BGLAP, C3, COMT, CLPTM1L, ZNF627, PTBP1, ERF, ERGIC3, IQGAP2, KRT8, SLC46A1, TELO2, ACSF2, ZNF529, SLC25A17, SLC16A13, DHCR7, MT1H, YPEL2, CDKN1C, CKLF, RPL38, FAM217B, TTYH3, DEXI, LRRC58, NHERF2, HGH1, PLEKHM3, MPST, PEX12, UHRF1, ATG7, MTBP, AKAP1, NELFCD, TRIM52, RNF126, EFNA2, RPS17, BAIAP2, MTG2, SH2D3A, ACLY, BLVRA, VAV2, MLKL, CDK3, COPG1, ANGPTL4, ZBTB4, RFX1, PABPC1L, SNAPIN, RTN4RL2, RNF114, PFN1, DOHH, SPHK1, ARL6IP5, MARK3, FRMD8, POLR3E, AP2A1, ASGR1, FGF9, C5orf63, SNF8, KNG1, ENPP7, KRCC1, LMNA, SLC2A14, NR2F6, ZC3H10, FBXO44, SRSF3, FLYWCH1, CNIH2, KAT7, CBX2, SLC25A38, MREG, HEXA, MANSC1, H1-4, CIRBP, DGKQ, ITIH1, LMNB2, ENTREP3, SEMA4C, HNF4A, SLC35D2, SNAP23, ID1, TMEM25, FLVCR2, TCP11L2, FKBP5
Column: 13046_2025_3414_MOESM16_ESM.xlsx-S1-Gene_Name; 13046_2025_3414_MOESM16_ESM.xlsx-S2-Gene_Name

Genes (39): CYP4F2, RNF19A, SELENBP1, EPAS1, CP, PAH, CTSB, ALDH1L1, EPB41, GCLC, ALKBH2, MARK3, NDUFS7, SLC46A1, HAAO, SDHB, ALAD, NDUFS2, EIF2AK1, HAGH, FBXO7, VEZF1, RBM5, CYP2C8, CYP3A5, CYP4F12, TF, DPH1, TFRC, SFXN1, SMAD4, TFR2, CAT, PC, C3, NCOA4, CAST, TNRC6B, SLC11A2
Column: 13046_2025_3414_MOESM20_ESM.pdf-0-Symbol; 13046_2025_3414_MOESM20_ESM.pdf-0-Ensembl_Gene_ID

Genes (191): SCAF11, PID1, CALD1, CD151, NBPF15, SRP72, NFKBIZ, NSA2, NUB1, MACROH2A1, PPARA, ZCRB1, HECTD1, RPS3, SHROOM3, TNRC18, BNIP2, TM2D1, KLHL2, SERPING1, HDLBP, SLC41A2, PAN2, OGT, EPHA1, MRPS28, DDX5, PPP4R2, RORA, PARD3, CEBPG, MAP4K4, MICAL3, ABLIM1, TFIP11, CTIF, KMT2E, BTF3L4, TMEM41B, GATM, APOL3, ABCD3, DGUOK, NEDD4L, MPDU1, MTTP, ABCA8, ACIN1, LDHA, MPZL1, ELP2, TNRC6A, CFLAR, GTF3A, NAMPT, SMAD4, SETD5, RCAN1, SNAP23, PTP4A2, GTF2IRD2B, AP3S2, SNX1, CENPV, GNAS, PTGES3, ACSF2, SEC14L2, SBF1, MAOA, ACTR3C, FOXN3, LAGE3, STAG2, GPN2, TEF, SCP2, KCTD3, EIF4G1, MDM2, SLC46A1, EIF2AK1, SKI, TMEM120A, FBXO7, MSI2, MPST, PGM3, NR1I3, EIF2B3, METAP2, GCLC, SPAG9, CDK2AP1, SLCO2B1, PTMA, ATXN2L, MBNL1, SMARCD2, ACAA2, ALB, PAH, WIPI2, PHLDB2, PSMA1, IL1R1, AHR, DECR2, ZBTB38, HPR, GPS2, GLYATL1, SRSF10, CBS, PSD3, SCAP, SH3RF2, LDLRAD4, PDE4DIP, FSTL1, SLC27A5, TOM1L1, TNRC6B, TXNDC17, TIMM8B, ACAA1, OGDHL, TRAM1, ZNF3, CELF1, DOCK7, GUSB, ACTB, GALE, PSMG1, KRR1, RHOC, RNF19A, LARP1, HPCAL1, ANKH, ESD, DST, FAM107B, EIF4A2, ATF7IP2, SMIM7, MAPKAP1, EPB41, MYO1B, HSD17B6, CLN8, SLC26A1, OSBPL9, TNFSF14, ACSM3, SLC35B1, SULT1A3, ACSM2B, NBPF11, FGD4, RPS8, LUC7L, ZBTB20, RDH5, NDUFS2, TIA1, UBAP2, SKIC8, CES1, DHCR7, LEPROTL1, LIPC, PEPD, ARSL, DYRK1A, VMP1, SMAD5, GRAMD4, HAGH, LMO7, ST6GAL1, WDR1, TRIM55, ST3GAL1, PMPCB, GAS6, TUBB2A, TJP1, ASCC1, CD46
Column: 13046_2025_3414_MOESM21_ESM.xlsx-CH_vs_HL-symbol

Genes (184): TNRC6B, MAOA, GPN2, CALD1, MACROH2A1, ARFIP2, NDUFS2, SCP2, FGD4, TNRC18, SNAP23, RDH5, WDR1, FOXN3, FSTL1, PAN2, MAP4K4, CFLAR, DHCR7, CELF1, GAS6, MPDU1, BNIP2, RPS8, SLC35B1, TJP1, PTMA, CD151, GALE, SERPING1, DDX5, ABLIM1, DGUOK, NBPF15, MICAL3, GUSB, SCAF11, PPARA, ACAA1, CBR4, ARSL, GNAS, ACSM2B, SCAP, LARP1, HSD17B6, STAG2, DST, METAP2, GLYATL1, SLC27A5, SBF1, HAGH, SRP72, SPAG9, ATF7IP, LMO7, TUBB2A, EIF4G1, TNRC6A, CLN8, ATXN2L, PSMA1, ACTB, ACIN1, LDLRAD4, GCLC, PTGES3, DYRK1A, OGDHL, LAGE3, SMAD5, SLCO2B1, SMAD4, MSI2, SLC41A2, ACAA2, ZNF3, PDE4DIP, SULT1A3, RNF19A, TNFSF14, CD46, CEBPG, NBPF11, IL1R1, PEPD, PSD3, ST3GAL6, A1CF, ZBTB38, EPHA1, PGM3, PCYOX1, HPCAL1, LUC7L, WIPI2, RCAN1, CES1, VGLL4, SETD5, ACSM3, ST6GAL1, NUB1, TIMM8B, PMPCB, EPB41, TMEM41B, CCNG1, HPR, NR1I3, TOM1L1, NUDT5, TRAM1, EIF2AK1, DOCK7, PSMG1, GTF2IRD2B, UBAP2, LIPC, MYO1B, SRSF10, HDLBP, ACTR3C, TM2D1, KRR1, DNAJB6, ACSF2, FBXO7, ALB, GPS2, KMT2E, SCPEP1, CTIF, BTF3L4, APOL3, EIF4A2, MPZL1, PTP4A2, LDHA, RPS3, OSBPL9, TMEM120A, LEPROTL1, CDHR3, CENPV, MPST, SLC46A1, SMIM7, ESD, TRIM55, MRPS28, ST3GAL1, SULF2, AP3S2, TIA1, SKI, ASCC1, MDM2, PARD3, RHOC, KLHL2, PID1, OGT, GATM, MBNL1, CBS, TPM1, PAH, SORBS2, ZBTB20, ATF7IP2, TFIP11, FAM107B, ABCB4, SHROOM3, MTTP, SH3RF2, USF1, TEF, GTF3A, SMARCD2, RORA, KCTD3
Column: 13046_2025_3414_MOESM21_ESM.xlsx-IC_vs_HL-symbol

Genes (100): PPARA, SUB1, NPC1, SLC27A5, ANKH, CLN8, ABCB4, SFXN5, MACROH2A1, LAGE3, PHLDB2, PCSK6, DST, CBR4, USF1, LMO7, SLC41A2, ANKFY1, SLC35B1, LIPC, KLHL2, HAGH, PTMA, PSD3, SCP2, SEC14L2, ACSM3, THOC2, NFKBIZ, CFLAR, PID1, ST3GAL6, ACAA1, RCAN1, SRP72, CTIF, SORBS2, UBAP2, GRAMD4, DNAJC25, PARD3, RORA, CCNB1IP1, NR1I3, PSMA1, RAN, LDLRAD4, CHD2, NUDT5, TUBB2A, TERF1, PAN2, TMPRSS2, GAS6, CYP3A5, NAMPT, TPM3, SNRPE, NCKAP5, SLCO2B1, SRSF5, SERPING1, LARP1, BNIP2, OGDHL, ACSF2, GLYATL1, EHBP1, IVD, ALB, TFIP11, SMAD5, NDEL1, FAM91A1, CSAD, MAP4K4, PAH, CDHR3, CLK1, ACAA2, PTS, MPDU1, ABCA8, FGD4, XPO1, HSD17B6, ABCD3, IL1R1, GPS2, TNPO1, NR1H4, RDH5, NEDD4L, MPZL1, PTGES3, ACSM2B, GATM, CBS, A1CF, GPRC5C
Column: 13046_2025_3414_MOESM21_ESM.xlsx-T_vs_NT_Lyon_cohort-symbol

Genes (57): SLCO2B1, SLC41A2, CBS, SFXN5, NEDD4L, ACAA1, NDEL1, SERPING1, SBF1, PTGES3, TMPRSS2, IVD, RDH5, PEPD, ALB, GLYATL1, NPC1, NCKAP5, NR1I3, MTTP, SCP2, LARP1, ST6GAL1, TERF1, OGDHL, ST3GAL6, ABCB4, ECHDC1, NFKBIZ, MPZL1, MPDU1, RAN, SLC27A5, CTPS1, TPM3, SEC14L2, PAH, NAMPT, USF1, PCSK6, RCAN1, DNAJC25, A1CF, ACSM3, CSAD, GATM, HSD17B6, CYP3A5, PHLDB2, ABCA8, ACAA2, BNIP2, CBR4, XPO1, MACROH2A1, SNRPE, PTMA
Column: 13046_2025_3414_MOESM21_ESM.xlsx-T_vs_NT_TCGA_LIHC_-_HBVmatched-symbol

Genes (55): FAM107B, ACSM3, IL1R1, NDEL1, NFKBIZ, SNRPE, DNAJC25, ALB, RCAN1, ATP8B1, A1CF, XPO1, IVD, RDH5, CBR4, GATM, CTPS1, LDLRAD4, KLHL2, FGD4, TERF1, GLYATL1, SCP2, ZNF3, ANKFY1, MAP4K4, PHLDB2, TMPRSS2, DDX5, SHROOM3, ABLIM1, THOC2, PTS, BZW1, MPDU1, SLC41A2, UBAP2, BNIP2, LIPC, MPZL1, CLN8, PTGES3, RAN, CHD2, RORA, ST3GAL6, NR1I3, ACAA2, NEDD4L, NAMPT, ASCC1, VGLL4, ACAA1, SERPING1, PID1
Column: 13046_2025_3414_MOESM21_ESM.xlsx-T_vs_HL_Lyon_cohort-symbol

Genes (30): HAGH, RNF19A, NDUFS2, GCLC, CP, PC, CYP4F2, CAT, SLC11A2, EPAS1, TF, CTSB, ALDH1L1, TNRC6B, HAAO, PAH, CYP2C8, EIF2AK1, TFR2, SDHB, NDUFS7, SLC46A1, CYP4F12, EPB41, SMAD4, FBXO7, SELENBP1, DPH1, ALAD, C3
Column: 13046_2025_3414_MOESM24_ESM.xlsx-CH_vs_HL-symbol

Genes (29): CYP2C8, TF, C3, ALDH1L1, GCLC, HAGH, HAAO, CAT, DPH1, CYP4F12, NDUFS2, SMAD4, FBXO7, SELENBP1, SDHB, PAH, RNF19A, CYP4F2, CP, CTSB, NDUFS7, TFR2, EPB41, PC, EPAS1, TNRC6B, EIF2AK1, SLC11A2, SLC46A1
Column: 13046_2025_3414_MOESM24_ESM.xlsx-IC_vs_HL-symbol

Genes (17): PAH, HAAO, CYP4F2, PC, CTSB, SFXN1, CYP2C8, TF, TFRC, ALAD, C3, CYP4F12, ALKBH2, TFR2, CYP3A5, CAT, SDHB
Column: 13046_2025_3414_MOESM24_ESM.xlsx-T_vs_NT_TCGA_HBV-related_HCCs-gene_id; 13046_2025_3414_MOESM24_ESM.xlsx-T_vs_NT_TCGA_HBV-related_HCCs-symbol

Genes (19): CAT, C3, ALAD, DPH1, PC, TFR2, CP, TF, CYP2C8, TFRC, EPAS1, CYP4F2, HAGH, PAH, SDHB, CTSB, CYP4F12, HAAO, CYP3A5
Column: 13046_2025_3414_MOESM24_ESM.xlsx-T_vs_NT_in_house_Lyon_cohort-gene_id; 13046_2025_3414_MOESM24_ESM.xlsx-T_vs_NT_in_house_Lyon_cohort-symbol

Paper: PMC12082925
